Source: Rummagene, which extracts columns of genes from supplementary tables. Genes are given as human symbols even where the study used another organism, and not in the table's order.

Genes (7): F2, F9, F3, F8, F7, F5, ATP5PF
Column: materials-18-03941.nxml-Table_4-Sample; materials-18-03941.nxml-Table_5-Sample

Paper: PMC12428986
